Paper: PMC7341058
Gene lists read by software from the paper's tables and supplementary files (Rummagene). Names were converted to human gene symbols, whatever the organism studied; row order is not kept.

Column: mmc2.xlsx-Tabelle3-Protein_symbol; mmc3.xlsx-Tabelle3-Protein_symbol
Caption: respective proteins are inherent constituents of the PBMC secretome (Figure 2; Tables 1 and **S1**)  Table S1. Quantitative Proteomics Data of CDC in Cell Culture with and without Aposec. Values are reported as arbitrary abundance derived from MacsQuant software as mean±s.d (for three biological replicates, each the result of three technical replicates)
Genes (321): CAB39, MIF, MYADM, COTL1, PLEK, GP1BA, DKK3, PSME2, BIN2, VCL, EFHD2, GAPDH, DOK2, IFI30, LGMN, HSPG2, SERPINH1, TXN, PSMA6, TXNRD1, TMC6, CAP1, LGALS1, ARPC2, PRDX1, ARPC4, QSOX1, CBX3, MANF, EEF1D, GP5, GOT1, PSMB8, HSP90AA1, RAN, ISLR, COL3A1, PLOD1, LDHB, CP, SERPINI1, TUBB, APOE, CNOT12, CAPN1, AHSG, DSG1, BASP1, CYRIB, NUCLEOLIN, RNASE4, SERPINF1, YWHAE, CORO1B, CLIC1, PPIA, GMFB, HSP90B1, FN1, WDR1, FKBP1A, LDHA, CLU, TPT1, MRC2, PARVB, PF4, VASP, PSMA2, ACTN1, FGG, APEX1, SH3BGRL2, ECM1, LMNB1, MYL9, UBE2L3, ACTB, TUBA4A, ATRN, TMOD3, TMOD1, FKBP3, MASP1, CALU, CCT6A, EZR, GPI, RPS8, PKM, RPS4X, COL1A2, PGK1, AKR1A1, PDIA6, LMNA, NID2, COL12A1, SPON2, CLTC, TREML1, ACTR3, GSTP1, NID1, FHL1, ALDH9A1, IGFBP2, CAT, COL5A2, HP, RPL13A, TLN1, AEBP1, CCN1, RACK1, CALR, CCT8, RPLP2, YWHAQ, FGB, FLNB, RAB7A, SMAP1, PLBD2, PPIB, ACTN4, PPBP, YWHAH, MAN2B1, SCN2A, TMPO, ANXA6, SH3BGRL3, GIMAP4, CD109, LTA4H, PRDX4, SRGN, FSTL1, FBN1, SERPINE2, AHNAK, TAGLN2, JUP, PARK7, COL6A2, MPI, F5, CD93, UGP2, LAMA5, MYL6, CD81, FMOD, ILF2, RPLP0, PDE5A, RAB1A, HRG, IRAK2, HSPA8, CAPZB, CTSD, IGFBP7, SUB1, RAB27B, ITGB3, FGA, MAPRE1, CA1, PROS1, ARHGDIB, TPM1, GDI2, APOH, CDC42, DDAH1, A2M, APOA1, HNRNPA2B1, CD44, FERMT3, COL5A1, NUTF2, FKBP10, HSP90AB1, LTF, TPM4, NRP1, SELP, VIM, PFN1, GOT2, TNC, YWHAB, CNDP2, CFL1, PRDX6, C3, TALDO1, COL6A3, RPS3, HMGB2, C4A, TPI1, CTSB, CALD1, TPM3, RGS10, CCDC80, BCL2L13, EEF2, CTSV, LCP1, P4HA1, RBP4, HBB, NT5E, SERPINB9, AVIL, COL18A1, TAGLN, PEBP1, BGN, TXNDC17, RSU1, CCN2, PSMA4, ARPC3, VWF, TKT, SERPINB1, MYH9, HDGF, FLNA, VCP, CST3, NME2, PRDX2, COL15A1, PGAM1, ALDOC, PZP, LOXL2, KCTD12, TIMP2, SERPING1, PDLIM1, YWHAZ, NME1, HSPA5, SPARC, CHI3L1, GP9, COL1A1, PGM2, LAMC1, TF, ACTR2, SERPINC1, P4HB, SOD3, CORO1A, AP2B1, CKB, PGM1, ENO1, MAPRE2, DCN, CAPG, GDI1, HSPB1, MMP2, UBE2N, HPRT1, RPL18, PGD, CORO1C, SERPINB10, ARHGDIA, GNS, ANXA1, TIMP1, IQGAP1, PDIA3, S100A12, PLG, ANXA5, MSN, SERPINA1, PSMA3, YWHAG, PSAP, ANXA2, TWF2, ESYT1, IPO5, SERPINE1, LAMA4, CCL2, PYGL, POSTN, F13A1, GMFG, CNN2, LAMB1, PSME1, MFGE8, ABRACL, MDH1, FTL, GSN, EEF1G, EHD2, LTBP1, CMPK1, ALDOA, LTBP2, RPL15, FYB1, ARPC1B
